Paper: PMC7864953
Source: Rummagene, which extracts columns of genes from supplementary tables. Genes are given as human symbols even where the study used another organism, and not in the table's order.

Column: 41467_2021_21080_MOESM5_ESM.xlsx-Fig_3-Fig_3d; 41467_2021_21080_MOESM3_ESM.xlsx-DEGs-i8-CD-Gene_Name
Caption: (see “DEGs-n-CD”, “DEGs-i8-CD”, “DEGs-i8-CD > 3 kD”, and “DEGs-i8-CD < 3 kD” worksheets in **Supplementary Excel File**)  Supplementary Excel File
Genes (65): ACOX1, ACVR1, APEX2, AQP1, ATF6, ATP2A2, BCL2L11, BCL6, BID, CASP10, CASP2, CAV2, CD55, CDH5, COL11A2, COL3A1, CREBBP, CTNND1, CXCL8, DMD, EGR1, EP300, ERBB4, ETS1, ETV6, EZH2, FDPS, FGFR3, FOXM1, FOXO1, HEY2, HPSE, HTT, IGF1R, INSIG2, KLF6, MARK1, MPG, MSLN, MTOR, MUC4, MX1, NBN, NFE2L2, NR1H2, PDCD6, PDGFB, PIK3CA, POU2F1, PPP2CA, PRKCB, PTGS1, RFC3, ROCK1, SDC1, SDHAF1, SERP1, SIRT2, SMAD1, SMUG1, SYNGR1, TCF7, TNFRSF1A, TSPAN17, VEGFC

Column: 41467_2021_21080_MOESM5_ESM.xlsx-Fig_3-Unnamed_17
Genes (47): ACOX1, ACVR1, APEX2, ATF6, ATP2A2, BCL2L11, BCL6, BID, CASP10, CASP2, CD55, CDH5, COL11A2, CREBBP, CTNND1, DMD, EP300, ERBB4, ETS1, ETV6, EZH2, FGFR3, FOXM1, FOXO1, HEY2, HPSE, HTT, IGF1R, KLF6, MTOR, MUC4, MX1, NBN, NFE2L2, PDGFB, PIK3CA, POU2F1, PPP2CA, PRKCB, PTGS1, RFC3, ROCK1, SDC1, SMAD1, SMUG1, TCF7, VEGFC

Column: 41467_2021_21080_MOESM5_ESM.xlsx-Fig_3-Unnamed_18
Genes (39): ACVR1, ATF6, BCL2L11, BCL6, BID, CASP10, CASP2, CAV2, CDH5, COL11A2, COL3A1, CREBBP, CTNND1, EGR1, EP300, ERBB4, ETS1, EZH2, FGFR3, FOXM1, FOXO1, HEY2, HTT, IGF1R, INSIG2, MPG, MSLN, MTOR, NBN, NR1H2, PDGFB, PIK3CA, POU2F1, PRKCB, SDC1, SIRT2, TCF7, TNFRSF1A, TSPAN17

Column: 41467_2021_21080_MOESM3_ESM.xlsx-DEGs-n-CD-Gene_Name
Caption: (see “DEGs-n-CD”, “DEGs-i8-CD”, “DEGs-i8-CD > 3 kD”, and “DEGs-i8-CD < 3 kD” worksheets in **Supplementary Excel File**)  Supplementary Excel File
Genes (172): ACVR1, ADAM17, ADM, ADRB2, AKR1B1, AKT3, ANXA1, AREG, ATAD5, ATF3, ATM, ATRX, BAK1, BBC3, BBS7, BCL2L1, BCL2L11, BHLHE40, BIRC2, BIRC3, BMP2, CCL2, CCL5, CD44, CD86, CD9, CDK4, CDKN1A, CDKN2B, CLDN1, CLDN7, CREB3, CSF1, CSNK1A1, CXCL2, CXCL8, CXCR4, CYP1B1, DDIT3, DMD, DUSP1, DUSP3, EGR1, EMP1, ENO2, EOLA1, EPAS1, EPHA2, ETS1, ETV6, EXO1, EZR, FOXO3, FYN, FZD1, GAD1, GADD45A, GDF15, GRN, GSR, HBEGF, HES1, HEY2, HK2, HMOX1, HR, IGFBP1, IGFBP6, IKBKG, IL4R, IL6, IL6R, IL7, INSIG2, INSR, IRAK1, IRF1, IRS2, ITGA2, ITGA5, JAG1, JUNB, KLF4, KLF6, LCN2, LDLR, LIF, LPIN1, MAP2K1, MCL1, MCM2, MPG, MT2A, MTOR, MUC1, MVP, MX1, MYD88, NAMPT, NBN, NEK2, NFE2L2, NFKB1, NFKBIA, NOTCH1, NQO1, NR1H2, NR3C1, NRAS, PAK1, PDGFA, PLAUR, PML, PMP22, PMS2, POLD3, POLD4, POLL, POU5F1, PRKCA, PRKCD, PRKCE, PRNP, PSEN1, PTGS1, PTGS2, PTK2, PTPN9, PTPRB, PTPRF, RARA, RASSF5, RBL2, RCAN1, RELA, RFC1, RFC2, RFC3, RHOC, RNF2, RUNX1, SCARB1, SDHAF1, SERP1, SERPINB1, SERPINE1, SFN, SIRT1, SLC9A1, SLPI, SMAD7, SMURF1, SNAI1, SNCG, SOCS3, SOD2, SPOCK1, TFPI, TGFA, TGFB1, TGFBI, TGFBR1, TIMP1, TNFRSF10B, TNFRSF11A, TNFRSF1A, TSLP, TUBB2A, VEGFA, VLDLR, WWOX, XBP1

Column: 41467_2021_21080_MOESM3_ESM.xlsx-DEGs-i8-CD_3kD-Gene_Name
Caption: (see “DEGs-n-CD”, “DEGs-i8-CD”, “DEGs-i8-CD > 3 kD”, and “DEGs-i8-CD < 3 kD” worksheets in **Supplementary Excel File**)  Supplementary Excel File
Genes (110): AGER, AMACR, AMH, APEX1, AREG, ASMTL, ATP7B, BAK1, BBC3, BCL6, BHLHE40, BRAF, CASP8, CASP9, CBS, CCHCR1, CD83, CDH13, CDKN1A, CFH, COL1A1, CXCL8, CXCR4, DDIT3, DHCR7, DMD, ERBB2, ERG, ESRRA, ETS1, ETV4, EWSR1, EZR, FDPS, FDXR, FEN1, FGFR3, FOXO1, FSCN1, GDF15, GPX1, GRN, H2AX, HES1, HEY1, HMGB1, HR, HRAS, HSD17B1, ID1, IFITM1, IGF1R, IKBKB, IKBKE, IL11, IL4R, IL6, IL6R, IRS1, ITGA1, KLF9, LDLR, LPIN1, MAP2K3, MCM2, MCM5, MGMT, MMP15, MT2A, NEIL2, NES, NOTCH1, NQO1, NR1H2, NR1H3, NR3C1, OCLN, PCNA, PDCD6, PEPD, PLAT, POLD1, POLE3, POLL, POU2F1, PPP2CA, PRKCA, PRNP, PTGER4, PTPRB, PTPRF, PTTG1, RARA, RXRA, SCARB1, SDC1, SERP1, SKP2, SLPI, SMUG1, SOCS3, SP1, TCF7L2, TERT, TGFA, TGFB3, TRPV1, TYMS, VEGFB, WNT6
